Source: Rummagene, which extracts columns of genes from supplementary tables. Genes are given as human symbols even where the study used another organism, and not in the table's order.

Genes (26): ADAM8, B2M, BST2, CCL5, CD44, COL6A1, COL6A2, CSF1, CXCL1, CXCL5, CXCL8, FBN1, ICAM1, IFITM1, IL1B, ITGA5, ITGAV, LAMB3, LAMC2, LOXL2, MMP7, S100A4, SPP1, TGFB1, TIMP1, WNT5A
Column: 42003_2021_2596_MOESM8_ESM.xlsx-Figure_2-Figure_2d
Caption: database under the accession code GSE153887. Source data can be found in Supplementary Data **2**  Supplementary Data 2

Genes (1055): A1CF, A4GALT, AADACL2, AARD, ABAT, ABCA13, ABCA6, ABCA8, ABCB11, ABCC11, ABCC12, ABCC8, ABCD2, ABCG5, ACAN, ACKR1, ACOT9, ACSBG2, ACSL6, ACSM1, ACSM2A, ACTA2, ACTG2, ADAM8, ADAMTS12, ADAMTS18, ADAMTS2, ADAMTSL1, ADCY2, ADCY8, ADGB, ADGRE1, AFM, AGBL4, AGRP, AGXT2, AIM2, AJAP1, AKIP1, AKNAD1, AKR1C2, AKR1C4, AKR1C8, AKR1D1, ALDH8A1, ALK, ANGPT1, ANKFN1, ANKRD55, ANKS4B, ANKUB1, ANO3, ANO6, ANOS1, ANPEP, ANXA2, ANXA8, APOBR, APOD, APOL6, APOO, AQP6, ARHGAP15, ARMC3, ARPC1B, ART3, ASB15, ASTL, ASTN1, ATP10B, ATP13A4, ATP13A5, ATP1A4, ATP1B1, ATP2B2, ATP6V0D2, ATP8A2, AVPR1B, AXDND1, B2M, B3GALT5, B3GAT1, BAHCC1, BANK1, BASP1, BATF, BCL2A1, BCL2L15, BDNF, BHLHE41, BMAL2, BMP3, BMPER, BPIFB1, BRI3BP, BRINP2, BRINP3, BSPH1, BST2, BTBD16, BTNL3, C10orf53, C12orf42, C12orf75, C13orf42, C1QTNF1, C1R, C1S, C1orf167, C2orf78, C6, C8B, C8orf74, CA10, CA6, CA8, CABP5, CACNA1B, CACNA1C, CACNA1E, CACNA1I, CACNA1S, CACNA2D4, CADM3, CADPS, CAGE1, CALB2, CALCR, CALN1, CALU, CANT1, CAPN11, CAPN13, CAPN14, CAPN9, CASR, CASS4, CAV1, CCDC187, CCDC190, CCDC196, CCDC27, CCDC60, CCDC81, CCER1, CCKAR, CCL20, CCL5, CCN6, CCND1, CCND2, CCR4, CCR9, CD163, CD177, CD19, CD1E, CD22, CD226, CD244, CD28, CD300A, CD300E, CD33, CD36, CD44, CD53, CD59, CD82, CD84, CDC25B, CDC42EP2, CDC50A, CDH10, CDH13, CDK6, CDKN1A, CEACAM3, CES3, CES5A, CETP, CFAP100, CFAP107, CFAP141, CFAP221, CFAP46, CFAP57, CFAP61, CFAP74, CFTR, CHCT1, CHIT1, CHL1, CHRNA4, CHRND, CHST15, CHSY1, CKAP4, CLDN19, CLDN3, CLEC17A, CLEC18B, CLEC20A, CLEC3A, CLEC5A, CLIP4, CLNK, CLPSL1, CLSTN2, CLVS1, CLXN, CNBD1, CNDP1, CNGA2, CNGA3, CNGB3, CNR1, CNTN4, CNTN5, CNTNAP2, CNTNAP4, COL11A1, COL19A1, COL22A1, COL23A1, COL25A1, COL5A1, COL6A1, COL6A2, COL6A5, COL6A6, COLEC10, COLQ, CORIN, CP, CPA5, CPA6, CPB1, CPN1, CPN2, CPNE4, CPNE6, CR1, CRACR2A, CRP, CSF1, CSF2, CSF3R, CSMD1, CSMD2, CSN2, CSRNP3, CST3, CTCFL, CTH, CTHRC1, CTNNA2, CTNND2, CTRC, CTSB, CTSC, CTSD, CTSG, CTSS, CUBN, CUX2, CXCL1, CXCL5, CXCL6, CXCL8, CXCR2, CYBA, CYP11B1, CYP19A1, CYP1B1, CYP27C1, CYP2A6, CYP2A7, CYP2C8, CYP3A4, CYP4F12, CYP4F8, CYP4Z1, DAB1, DAO, DAZL, DCDC1, DCDC2C, DCSTAMP, DCT, DDC, DDO, DDX25, DDX43, DDX60, DEPTOR, DGKG, DHRS2, DHRS3, DIO2, DISP3, DLGAP1, DLGAP2, DMP1, DNAAF11, DNAH3, DNAH6, DNAH8, DNAH9, DOCK2, DPF3, DPP10, DPP6, DRAM1, DRC11L, DSCAM, DSE, DSG3, DSG4, DTHD1, EBF1, ECE1, EDN2, EFHD2, EHD2, ELF4, ELF5, EN1, ENAM, ENPEP, EPDR1, EPHA10, EPPIN, EPS8L3, EPX, ERG, ERICH3, ERICH6, ERICH6B, ERN2, ERO1A, ESRRG, ETS1, ETV3L, EVA1B, F5, FAM114A1, FAM135B, FAM153A, FAM177B, FAM194C, FAM81B, FASN, FAT3, FBN1, FBXO2, FBXO6, FCAMR, FCER1G, FCGBP, FCRL1, FCRL3, FCRL4, FCRL5, FDCSP, FER1L6, FERMT1, FFAR2, FGD5, FGD6, FHAD1, FLG, FLG2, FMO3, FOSL1, FOXI1, FOXN4, FPR2, FREM1, FRMPD2, FSCN1, FSHR, FTH1, FURIN, FUT6, FZD7, FZD9, G0S2, G6PC1, GABBR2, GABRA2, GABRB3, GABRG2, GABRR1, GADD45G, GALNT17, GALNT8, GALNTL5, GAS6, GC, GCLM, GDAP1L1, GDF6, GDPD2, GFPT2, GHRHR, GIMAP4, GIMAP6, GIMAP7, GIMAP8, GJB3, GLP1R, GLP2R, GLRA1, GLS, GNE, GNGT2, GOLGA6L2, GOLGA6L22, GOLGA6L25, GOLGA6L6, GOLGA6L7, GOLGA8M, GP2, GPC4, GPIHBP1, GPLD1, GPR83, GREB1, GRIA1, GRIA4, GRID1, GRIK5, GRIN2B, GRIN3A, GRINA, GRM3, GRM5, GRM8, GSDMA, GSG1L, GUCY1A2, GYPE, GZMA, H1-7, HAO1, HAVCR2, HCK, HDC, HES2, HHIP, HHLA1, HIF3A, HJV, HLA-A, HLA-B, HLA-C, HLA-DMB, HLA-DPA1, HLA-DQA1, HLA-DRA, HLA-DRB5, HLA-E, HLA-F, HLA-G, HMCN2, HOGA1, HRC, HSD11B1, HSD17B3, HSD3B1, HSD3B7, HTR3C, HTR3E, HYDIN, ICAM1, IFITM1, IFITM3, IFNGR1, IGFBP7, IGFN1, IGLON5, IGSF22, IGSF5, IL13, IL13RA1, IL16, IL1B, IL23A, IL32, IL33R, IL4I1, IL4R, IL5RA, INHBA, INHBB, INSRR, INSYN2B, IQSEC3, IRAK1, IRF7, ISX, ITGA3, ITGA5, ITGA8, ITGAV, ITGAX, ITIH2, ITK, ITPRID1, IVL, IYD, JAG1, JPH4, KALRN, KCNG4, KCNH1, KCNH7, KCNIP1, KCNIP3, KCNJ15, KCNJ6, KCNK9, KCNMB1, KCNN3, KCNQ3, KCNV2, KEL, KIF6, KIR2DL4, KLHL31, KLHL5, KLHL6, KLK10, KLK12, KLK2, KRT16, KRT5, KRT6A, KRT6B, KRT71, KY, L1TD1, LAMA1, LAMB3, LAMC2, LAMC3, LAMP5, LARGE1, LCE6A, LCP2, LCT, LDB3, LDHA, LDLRAD1, LGALS3BP, LHX1, LIMD2, LIMS1, LIN28B, LIPG, LIPK, LMAN1, LMOD3, LOC124906010, LOC400499, LONRF2, LOXHD1, LOXL2, LRFN2, LRRC15, LRRC18, LRRC4B, LRRC74B, LY9, LYN, LYZL6, LZTS1, MAB21L3, MAN2A1, MAOB, MAP3K19, MAP3K5, MAPK11, MARCHF4, MARCKS, MASP1, MAT1A, MBL2, MC2R, MCCD1, MCTP1, MEI1, MGAM, MICALL2, MID1IP1, MLIP, MLN, MMP7, MOBP, MOG, MOS, MOXD1, MPPED2, MPV17L, MPZL1, MRC1, MRGPRX1, MROH2A, MROH2B, MROH7, MS4A10, MS4A18, MSN, MSR1, MT2A, MUC12, MUC19, MUC2, MUC21, MUC22, MUC3A, MUC4, MUC5B, MUC7, MUSK, MVP, MYBPC3, MYEOV, MYH13, MYH2, MYH3, MYH4, MYH6, MYO16, MYO18B, MYO3A, MYOCD, MYOM2, MYT1, NAA11, NALF1, NANOGP8, NAPG, NCCRP1, NCKAP1L, NFKB2, NKAIN2, NKAIN3, NKG7, NKX3-1, NLRP3, NLRP7, NOS1, NOS2, NOTCH3, NPAP1, NPC1L1, NR1H4, NR1I2, NR3C1, NR4A3, NRARP, NRIP1, NRXN1, NRXN3, NSG2, NTNG2, NTRK3, NUP210L, OLAH, OLFML1, OPN5, OPRM1, OR10K1, OR1J4, OR2B2, OR2B6, OR2M7, OR2V1, OR2W3, OR52E2, OR5BS1, OR9H1, OSMR, OTOF, OTOG, OTUD7A, OVGP1, P3H2, P3H4, P4HA1, PADI4, PADI6, PAH, PAPPA2, PAPSS2, PARP14, PCARE, PCDH15, PCDH18, PCDH8, PCDHB1, PDE10A, PDE6C, PDGFA, PDYN, PDZD9, PEG3, PERP, PFKFB1, PGM5, PHF24, PHLDA2, PHLDA3, PI3, PIEZO2, PIK3R6, PIWIL3, PKD1L1, PKD1L2, PKHD1L1, PKM, PKNOX2, PLA1A, PLA2G12B, PLA2G2F, PLA2G4E, PLAU, PLD5, PLPP1, PLPPR5, PLS3, PLSCR1, PLVAP, PLXNA1, PLXNA4, PMFBP1, PODXL, POMP, PON2, POSTN, PPP1R14C, PPP1R17, PPP1R42, PPP2R2B, PREX2, PRKCB, PRKG2, PRMT8, PRODH2, PROX2, PRPH2, PRR27, PRRX1, PRUNE2, PSAP, PSAT1, PSG1, PSG4, PSMB8, PSME1, PSME2, PTCH2, PTCHD1, PTGES, PTGFRN, PTH2R, PTPN12, PTPN7, PTPRC, PTPRO, PTPRT, PTPRZ1, PYCARD, PYHIN1, RAB27B, RAB3C, RAG2, RALB, RASGEF1C, RASGRP4, RBM20, RBM46, RCSD1, REEP3, REG1B, RELB, RELN, RERGL, RGS2, RGS22, RGS6, RGS7, RGS8, RHBDF2, RHBG, RHO, RHOG, RHOV, RIPOR2, RNF19B, ROBO1, ROPN1L, RP1L1, RPE65, RPTN, RRAD, RRAS, RSPH4A, RSPO4, RUFY4, RUNX1T1, RXFP2, S100A10, S100A11, S100A4, S100A7A, S100A9, S100G, SAA1, SAG, SALL1, SAMD9, SAT1, SAXO1, SCGB2B2, SCML4, SCN10A, SCN11A, SCN1A, SCN4A, SDK1, SEC14L5, SEL1L2, SELENOM, SEMA3G, SEMA4B, SERPINA6, SERPINA9, SERPINB1, SERPINB7, SFN, SFRP2, SFTPA1, SGIP1, SH2D4B, SH3KBP1, SHANK1, SHISA6, SIAH3, SIDT1, SIGLEC1, SIRPG, SLA, SLAMF7, SLC10A6, SLC13A5, SLC14A1, SLC14A2, SLC16A10, SLC17A4, SLC22A1, SLC22A10, SLC22A14, SLC22A8, SLC24A2, SLC26A7, SLC2A6, SLC30A8, SLC35F4, SLC36A3, SLC39A8, SLC44A4, SLC44A5, SLC46A2, SLC5A11, SLC5A12, SLC5A5, SLC6A1, SLC6A11, SLC6A13, SLC6A17, SLC75A1, SLC7A14, SLC7A9, SLC8A3, SLC9A4, SLC9A7, SLC9C2, SLCO1A2, SLCO1C1, SLCO2B1, SLFN14, SLFN5, SLIT3, SLPI, SLX4IP, SMCO1, SMCP, SMLR1, SNAP25, SNCB, SNTG1, SNTG2, SNX10, SNX31, SOX18, SPAG17, SPARCL1, SPATA31D1, SPATA31F1, SPATA31F3, SPDYE4, SPINT1, SPMIP2, SPOCD1, SPOCK1, SPP1, SPP2, SPRR2D, SPTA1, SPX, SRGN, ST18, ST3GAL4, ST6GALNAC3, ST8SIA2, ST8SIA5, STARD4, STC1, STK31, STK32B, STMN2, STMN3, STMN4, STUM, STXBP5L, STYXL2, SULT1B1, SULT2A1, SV2B, SYN3, SYT3, TAF1L, TAP1, TAPBP, TAS2R3, TCF21, TDRD12, TDRD9, TFPI, TG, TGFB1, TGFBI, TGM3, TGM6, THSD7B, TIMP1, TLL2, TLNRD1, TM4SF4, TMC2, TMC3, TMED7, TMEM132B, TMEM145, TMEM178B, TMEM45A, TMEM63C, TMEM71, TMPRSS11A, TMPRSS11D, TMPRSS15, TMPRSS3, TMPRSS4, TMPRSS5, TNFAIP2, TNFAIP6, TNFRSF18, TNFRSF8, TNFSF10, TNFSF14, TNFSF4, TNIP1, TNIP2, TNN, TNR, TOMM20L, TPRG1, TRABD2B, TRDN, TREM1, TREML2, TRIM10, TRIM50, TRIM67, TRIP10, TRPC7, TRPM3, TRPM8, TRPV5, TRPV6, TSBP1, TSHR, TSHZ2, TSKU, TTC23L, TTLL8, TUBA1C, TUNAR, TXLNB, TXNDC2, TYMP, TYROBP, UBE2L6, UBTD1, UCHL1, UGCG, UGT2B4, UGT3A1, UMOD, UNC5CL, USH2A, VEGFC, VHLL, VIL1, VIT, VSTM1, VSX2, VWA3A, VWA3B, VWC2, WARS1, WBP2, WDFY4, WDR72, WDR87, WDR93, WNT5A, WSCD1, XIRP1, XKR4, XKR7, ZAP70, ZBTB7A, ZDHHC22, ZMAT4, ZNF366, ZNF385A, ZNF423, ZNF534, ZNF564, ZNF804B, ZP4
Column: 42003_2021_2596_MOESM7_ESM.xlsx-Filtered_DE_results-genes
Caption: set to compare transcriptome signatures in paired cultured and uncultured cells from HCI002 and HCI0**1**  Supplementary Data 1

Genes (1053): A1CF, A4GALT, AADACL2, AARD, ABAT, ABCA13, ABCA6, ABCA8, ABCB11, ABCC11, ABCC12, ABCC8, ABCD2, ABCG5, ACAN, ACKR1, ACOT9, ACSBG2, ACSL6, ACSM1, ACSM2A, ACTA2, ACTG2, ADAM8, ADAMTS12, ADAMTS18, ADAMTS2, ADAMTSL1, ADCY2, ADCY8, ADGB, ADGRE1, AFM, AGBL4, AGRP, AGXT2, AIM2, AJAP1, AKIP1, AKNAD1, AKR1C2, AKR1C4, AKR1C8, AKR1D1, ALDH8A1, ALK, ANGPT1, ANKFN1, ANKRD55, ANKS4B, ANKUB1, ANO3, ANO6, ANOS1, ANPEP, ANXA2, ANXA8, APOBR, APOD, APOL6, APOO, AQP6, ARHGAP15, ARMC3, ARPC1B, ART3, ASB15, ASTL, ASTN1, ATP10B, ATP13A4, ATP13A5, ATP1A4, ATP1B1, ATP2B2, ATP6V0D2, ATP8A2, AVPR1B, AXDND1, B2M, B3GALT5, B3GAT1, BAHCC1, BANK1, BASP1, BATF, BCL2A1, BCL2L15, BDNF, BHLHE41, BMAL2, BMP3, BMPER, BPIFB1, BRI3BP, BRINP2, BRINP3, BSPH1, BST2, BTBD16, BTNL3, C10orf53, C12orf42, C12orf75, C13orf42, C1QTNF1, C1R, C1S, C1orf167, C2orf78, C6, C8B, C8orf74, CA10, CA6, CA8, CABP5, CACNA1B, CACNA1C, CACNA1E, CACNA1I, CACNA1S, CACNA2D4, CADM3, CADPS, CAGE1, CALB2, CALCR, CALN1, CALU, CANT1, CAPN11, CAPN13, CAPN14, CAPN9, CASR, CASS4, CAV1, CCDC187, CCDC190, CCDC196, CCDC27, CCDC60, CCDC81, CCER1, CCKAR, CCL20, CCL5, CCN6, CCND1, CCND2, CCR4, CCR9, CD163, CD177, CD19, CD1E, CD22, CD226, CD244, CD28, CD300A, CD300E, CD33, CD36, CD44, CD53, CD59, CD82, CD84, CDC25B, CDC42EP2, CDC50A, CDH10, CDH13, CDK6, CDKN1A, CEACAM3, CES3, CES5A, CETP, CFAP100, CFAP107, CFAP141, CFAP221, CFAP46, CFAP57, CFAP61, CFAP74, CFTR, CHCT1, CHIT1, CHL1, CHRNA4, CHRND, CHST15, CHSY1, CKAP4, CLDN19, CLDN3, CLEC17A, CLEC18B, CLEC20A, CLEC3A, CLEC5A, CLIP4, CLNK, CLPSL1, CLSTN2, CLVS1, CLXN, CNBD1, CNDP1, CNGA2, CNGA3, CNGB3, CNR1, CNTN4, CNTN5, CNTNAP2, CNTNAP4, COL11A1, COL19A1, COL22A1, COL23A1, COL25A1, COL5A1, COL6A1, COL6A2, COL6A5, COL6A6, COLEC10, COLQ, CORIN, CP, CPA5, CPA6, CPB1, CPN1, CPN2, CPNE4, CPNE6, CR1, CRACR2A, CRP, CSF1, CSF2, CSF3R, CSMD1, CSMD2, CSN2, CSRNP3, CST3, CTCFL, CTH, CTHRC1, CTNNA2, CTNND2, CTRC, CTSB, CTSC, CTSD, CTSG, CTSS, CUBN, CUX2, CXCL1, CXCL5, CXCL6, CXCL8, CXCR2, CYBA, CYP11B1, CYP19A1, CYP1B1, CYP27C1, CYP2A6, CYP2A7, CYP2B6, CYP2C8, CYP3A4, CYP4F12, CYP4F8, CYP4Z1, DAB1, DAO, DAZL, DCDC1, DCDC2C, DCSTAMP, DCT, DDC, DDO, DDX25, DDX43, DDX60, DEPTOR, DGKG, DHRS2, DHRS3, DIO2, DISP3, DLGAP1, DLGAP2, DMP1, DNAAF11, DNAH3, DNAH6, DNAH8, DNAH9, DOCK2, DPF3, DPP10, DPP6, DRAM1, DRC11L, DSCAM, DSE, DSG3, DSG4, DTHD1, EBF1, ECE1, EDN2, EFHD2, EHD2, ELF4, ELF5, EN1, ENAM, ENPEP, EPDR1, EPHA10, EPPIN, EPS8L3, EPX, ERG, ERICH3, ERICH6, ERICH6B, ERN2, ERO1A, ESRRG, ETS1, ETV3L, EVA1B, F5, FAM114A1, FAM135B, FAM153A, FAM177B, FAM194C, FAM81B, FASN, FAT3, FBN1, FBXO2, FBXO6, FCAMR, FCER1G, FCGBP, FCRL1, FCRL3, FCRL4, FCRL5, FDCSP, FER1L6, FERMT1, FFAR2, FGD5, FGD6, FHAD1, FLG, FLG2, FMO3, FOSL1, FOXI1, FOXN4, FPR2, FREM1, FRMPD2, FSCN1, FSHR, FTH1, FURIN, FUT6, FZD7, FZD9, G0S2, G6PC1, GABBR2, GABRA2, GABRB3, GABRG2, GABRR1, GADD45G, GALNT17, GALNT8, GALNTL5, GAS6, GC, GCLM, GDAP1L1, GDF6, GDPD2, GFPT2, GHRHR, GIMAP4, GIMAP6, GIMAP7, GIMAP8, GJB3, GLP1R, GLP2R, GLRA1, GLS, GNE, GNGT2, GOLGA6L2, GOLGA6L22, GOLGA6L6, GOLGA6L7, GOLGA8M, GP2, GPC4, GPIHBP1, GPLD1, GPR83, GREB1, GRIA1, GRIA4, GRID1, GRIK5, GRIN2B, GRIN3A, GRINA, GRM3, GRM5, GRM8, GSDMA, GSG1L, GUCY1A2, GYPE, GZMA, H1-7, HAO1, HAVCR2, HCK, HDC, HES2, HHIP, HHLA1, HIF3A, HJV, HLA-A, HLA-B, HLA-C, HLA-DMB, HLA-DPA1, HLA-DQA1, HLA-DRA, HLA-DRB5, HLA-E, HLA-F, HLA-G, HMCN2, HOGA1, HRC, HSD11B1, HSD17B3, HSD3B1, HSD3B7, HTR3C, HTR3E, HYDIN, ICAM1, IFITM1, IFITM3, IFNGR1, IGFBP7, IGFN1, IGLON5, IGSF22, IGSF5, IL13, IL13RA1, IL16, IL1B, IL23A, IL32, IL33R, IL4I1, IL4R, IL5RA, INHBA, INHBB, INSRR, INSYN2B, IQSEC3, IRAK1, IRF7, ISX, ITGA3, ITGA5, ITGA8, ITGAV, ITGAX, ITIH2, ITK, ITPRID1, IVL, IYD, JAG1, JPH4, KALRN, KCNG4, KCNH1, KCNH7, KCNIP1, KCNIP3, KCNJ15, KCNJ6, KCNK9, KCNMB1, KCNN3, KCNQ3, KCNV2, KEL, KIF6, KIR2DL4, KLHL31, KLHL5, KLHL6, KLK10, KLK12, KLK2, KRT16, KRT5, KRT6A, KRT6B, KRT71, KY, L1TD1, LAMA1, LAMB3, LAMC2, LAMC3, LAMP5, LARGE1, LCE6A, LCP2, LCT, LDB3, LDHA, LDLRAD1, LGALS3BP, LHX1, LIMD2, LIMS1, LIN28B, LIPG, LIPK, LMAN1, LMOD3, LONRF2, LOXHD1, LOXL2, LRFN2, LRRC15, LRRC18, LRRC4B, LRRC74B, LY9, LYN, LYZL6, LZTS1, MAB21L3, MAN2A1, MAOB, MAP3K19, MAP3K5, MAPK11, MARCHF4, MARCKS, MASP1, MAT1A, MBL2, MC2R, MCCD1, MCTP1, MEI1, MGAM, MICALL2, MID1IP1, MLIP, MLN, MMP7, MOBP, MOG, MOS, MOXD1, MPPED2, MPV17L, MPZL1, MRC1, MRGPRX1, MROH2A, MROH2B, MROH7, MS4A10, MS4A18, MSN, MSR1, MT2A, MUC12, MUC19, MUC2, MUC21, MUC22, MUC3A, MUC4, MUC5B, MUC7, MUSK, MVP, MYBPC3, MYEOV, MYH13, MYH2, MYH3, MYH4, MYH6, MYO16, MYO18B, MYO3A, MYOCD, MYOM2, MYT1, NAA11, NALF1, NANOGP8, NAPG, NCCRP1, NCKAP1L, NFKB2, NKAIN2, NKAIN3, NKG7, NKX3-1, NLRP3, NLRP7, NOS1, NOS2, NOTCH3, NPAP1, NPC1L1, NR1H4, NR1I2, NR3C1, NR4A3, NRARP, NRIP1, NRXN1, NRXN3, NSG2, NTNG2, NTRK3, NUP210L, OLAH, OLFML1, OPN5, OPRM1, OR10K1, OR1J4, OR2B2, OR2B6, OR2M7, OR2V1, OR2W3, OR52E2, OR5BS1, OR9H1, OSMR, OTOF, OTOG, OTUD7A, OVGP1, P3H2, P3H4, P4HA1, PADI4, PADI6, PAH, PAPPA2, PAPSS2, PARP14, PCARE, PCDH15, PCDH18, PCDH8, PCDHB1, PDE10A, PDE6C, PDGFA, PDYN, PDZD9, PEG3, PERP, PFKFB1, PGM5, PHF24, PHLDA2, PHLDA3, PI3, PIEZO2, PIK3R6, PIWIL3, PKD1L1, PKD1L2, PKHD1L1, PKM, PKNOX2, PLA1A, PLA2G12B, PLA2G2F, PLA2G4E, PLAU, PLD5, PLPP1, PLPPR5, PLS3, PLSCR1, PLVAP, PLXNA1, PLXNA4, PMFBP1, PODXL, POMP, PON2, POSTN, PPP1R14C, PPP1R17, PPP1R42, PPP2R2B, PREX2, PRKCB, PRKG2, PRMT8, PRODH2, PROX2, PRPH2, PRR27, PRRX1, PRUNE2, PSAP, PSAT1, PSG1, PSG4, PSMB8, PSME1, PSME2, PTCH2, PTCHD1, PTGES, PTGFRN, PTH2R, PTPN12, PTPN7, PTPRC, PTPRO, PTPRT, PTPRZ1, PYCARD, PYHIN1, RAB27B, RAB3C, RAG2, RALB, RASGEF1C, RASGRP4, RBM20, RBM46, RCSD1, REEP3, REG1B, RELB, RELN, RERGL, RGS2, RGS22, RGS6, RGS7, RGS8, RHBDF2, RHBG, RHO, RHOG, RHOV, RIPOR2, RNF19B, ROBO1, ROPN1L, RP1L1, RPE65, RPTN, RRAD, RRAS, RSPH4A, RSPO4, RUFY4, RUNX1T1, RXFP2, S100A10, S100A11, S100A4, S100A7A, S100A9, S100G, SAA1, SAG, SALL1, SAMD9, SAT1, SAXO1, SCGB2B2, SCML4, SCN10A, SCN11A, SCN1A, SCN4A, SDK1, SEC14L5, SEL1L2, SELENOM, SEMA3G, SEMA4B, SERPINA6, SERPINA9, SERPINB1, SERPINB7, SFN, SFRP2, SFTPA1, SGIP1, SH2D4B, SH3KBP1, SHANK1, SHISA6, SIAH3, SIDT1, SIGLEC1, SIRPG, SLA, SLAMF7, SLC10A6, SLC13A5, SLC14A1, SLC14A2, SLC16A10, SLC17A4, SLC22A1, SLC22A10, SLC22A14, SLC22A8, SLC24A2, SLC26A7, SLC2A6, SLC30A8, SLC35F4, SLC36A3, SLC39A8, SLC44A4, SLC44A5, SLC46A2, SLC5A11, SLC5A12, SLC5A5, SLC6A1, SLC6A11, SLC6A13, SLC6A17, SLC75A1, SLC7A14, SLC7A9, SLC8A3, SLC9A4, SLC9A7, SLC9C2, SLCO1A2, SLCO1C1, SLCO2B1, SLFN14, SLFN5, SLIT3, SLPI, SLX4IP, SMCO1, SMCP, SMLR1, SNAP25, SNCB, SNTG1, SNTG2, SNX10, SNX31, SOD2, SOX18, SPAG17, SPARCL1, SPATA31D1, SPATA31F1, SPATA31F3, SPDYE4, SPINT1, SPMIP2, SPOCD1, SPOCK1, SPP1, SPP2, SPRR2D, SPTA1, SPX, SRGN, ST18, ST3GAL4, ST6GALNAC3, ST8SIA2, ST8SIA5, STARD4, STC1, STK31, STK32B, STMN2, STMN3, STMN4, STUM, STXBP5L, SULT1B1, SULT2A1, SV2B, SYN3, SYT3, TAF1L, TAP1, TAPBP, TAS2R3, TCF21, TDRD12, TDRD9, TFPI, TG, TGFB1, TGFBI, TGM3, TGM6, THSD7B, TIMP1, TLL2, TLNRD1, TM4SF4, TMC2, TMC3, TMED7, TMEM132B, TMEM145, TMEM178B, TMEM45A, TMEM63C, TMEM71, TMPRSS11A, TMPRSS11D, TMPRSS15, TMPRSS3, TMPRSS4, TMPRSS5, TNFAIP2, TNFAIP6, TNFRSF18, TNFRSF8, TNFSF10, TNFSF14, TNFSF4, TNIP1, TNIP2, TNN, TNR, TOMM20L, TPRG1, TRABD2B, TRDN, TREM1, TREML2, TRIM10, TRIM50, TRIM67, TRIP10, TRPC7, TRPM3, TRPM8, TRPV5, TRPV6, TSBP1, TSHR, TSHZ2, TSKU, TTC23L, TTLL8, TUBA1C, TUNAR, TXLNB, TXNDC2, TYMP, TYROBP, UBE2L6, UBTD1, UCHL1, UGCG, UGT2B4, UGT3A1, UMOD, UNC5CL, USH2A, VEGFC, VHLL, VIL1, VIT, VSTM1, VSX2, VWA3A, VWA3B, VWC2, WARS1, WBP2, WDFY4, WDR72, WDR87, WDR93, WNT5A, WSCD1, XIRP1, XKR4, XKR7, ZAP70, ZBTB7A, ZDHHC22, ZMAT4, ZNF366, ZNF385A, ZNF423, ZNF534, ZNF564, ZNF804B, ZP4
Column: 42003_2021_2596_MOESM7_ESM.xlsx-Filtered_DE_results-external_gene_name
Caption: set to compare transcriptome signatures in paired cultured and uncultured cells from HCI002 and HCI0**1**  Supplementary Data 1

Genes (790): A1CF, AADACL2, AARD, ABAT, ABCA13, ABCA6, ABCA8, ABCB11, ABCC11, ABCC12, ABCC8, ABCD2, ABCG5, ACAN, ACKR1, ACSBG2, ACSL6, ACSM1, ACSM2A, ACTA2, ACTG2, ADAMTS12, ADAMTS18, ADAMTS2, ADAMTSL1, ADCY2, ADCY8, ADGB, ADGRE1, AFM, AGBL4, AGRP, AGXT2, AIM2, AJAP1, AKNAD1, AKR1C2, AKR1C4, AKR1C8, AKR1D1, ALDH8A1, ALK, ANGPT1, ANKFN1, ANKRD55, ANKS4B, ANKUB1, ANO3, ANOS1, APOBR, APOD, AQP6, ARHGAP15, ARMC3, ART3, ASB15, ASTL, ASTN1, ATP10B, ATP13A4, ATP13A5, ATP1A4, ATP2B2, ATP6V0D2, ATP8A2, AVPR1B, AXDND1, B3GALT5, B3GAT1, BANK1, BATF, BCL2L15, BDNF, BMP3, BMPER, BPIFB1, BRINP2, BRINP3, BSPH1, BTBD16, BTNL3, C10orf53, C12orf42, C13orf42, C1orf167, C2orf78, C6, C8B, C8orf74, CA10, CA6, CABP5, CACNA1B, CACNA1C, CACNA1E, CACNA1I, CACNA1S, CACNA2D4, CADM3, CADPS, CAGE1, CALB2, CALCR, CALN1, CAPN11, CAPN13, CAPN14, CAPN9, CASR, CASS4, CCDC187, CCDC190, CCDC196, CCDC27, CCDC60, CCDC81, CCER1, CCKAR, CCN6, CCND2, CCR4, CCR9, CD163, CD177, CD19, CD1E, CD22, CD226, CD244, CD28, CD300A, CD300E, CD33, CD36, CD53, CD84, CDH10, CDH13, CEACAM3, CES3, CES5A, CETP, CFAP100, CFAP107, CFAP141, CFAP221, CFAP46, CFAP57, CFAP61, CFAP74, CFTR, CHCT1, CHIT1, CHL1, CHRNA4, CHRND, CLDN19, CLDN3, CLEC17A, CLEC18B, CLEC20A, CLEC3A, CLEC5A, CLNK, CLPSL1, CLSTN2, CLVS1, CLXN, CNBD1, CNDP1, CNGA2, CNGA3, CNGB3, CNR1, CNTN4, CNTN5, CNTNAP2, CNTNAP4, COL11A1, COL19A1, COL22A1, COL23A1, COL25A1, COL5A1, COL6A5, COL6A6, COLEC10, COLQ, CORIN, CPA5, CPA6, CPB1, CPN1, CPN2, CPNE4, CPNE6, CR1, CRACR2A, CRP, CSF3R, CSMD1, CSMD2, CSN2, CSRNP3, CTCFL, CTH, CTNNA2, CTNND2, CTRC, CTSG, CUBN, CUX2, CXCR2, CYP11B1, CYP19A1, CYP2A6, CYP2A7, CYP2C8, CYP3A4, CYP4F12, CYP4F8, CYP4Z1, DAB1, DAO, DAZL, DCDC1, DCDC2C, DCSTAMP, DCT, DDC, DDO, DDX25, DDX43, DEPTOR, DGKG, DHRS2, DIO2, DISP3, DLGAP1, DLGAP2, DMP1, DNAAF11, DNAH3, DNAH6, DNAH8, DNAH9, DOCK2, DPF3, DPP10, DPP6, DRC11L, DSCAM, DSG4, DTHD1, EBF1, EDN2, ELF5, EN1, ENAM, ENPEP, EPHA10, EPPIN, EPS8L3, EPX, ERG, ERICH3, ERICH6, ERICH6B, ERN2, ESRRG, ETV3L, F5, FAM135B, FAM153A, FAM177B, FAM194C, FAM81B, FAT3, FCAMR, FCER1G, FCGBP, FCRL1, FCRL3, FCRL4, FCRL5, FER1L6, FFAR2, FGD5, FHAD1, FLG, FLG2, FMO3, FOXI1, FOXN4, FPR2, FREM1, FRMPD2, FSHR, FUT6, G6PC1, GABBR2, GABRA2, GABRB3, GABRG2, GABRR1, GADD45G, GALNT17, GALNT8, GALNTL5, GC, GDAP1L1, GDF6, GDPD2, GHRHR, GIMAP4, GIMAP6, GIMAP7, GIMAP8, GLP1R, GLP2R, GLRA1, GNGT2, GOLGA6L2, GOLGA6L22, GOLGA6L25, GOLGA6L6, GOLGA6L7, GOLGA8M, GP2, GPIHBP1, GPLD1, GPR83, GREB1, GRIA1, GRIA4, GRID1, GRIK5, GRIN2B, GRIN3A, GRM3, GRM5, GRM8, GSDMA, GSG1L, GUCY1A2, GYPE, GZMA, H1-7, HAO1, HAVCR2, HDC, HHIP, HHLA1, HIF3A, HJV, HLA-DMB, HLA-DPA1, HLA-DQA1, HLA-DRA, HLA-DRB5, HLA-G, HMCN2, HOGA1, HRC, HSD11B1, HSD17B3, HSD3B1, HTR3C, HTR3E, HYDIN, IGFN1, IGLON5, IGSF22, IGSF5, IL13, IL16, IL33R, IL5RA, INSRR, INSYN2B, IQSEC3, ISX, ITGA8, ITGAX, ITIH2, ITK, ITPRID1, IVL, IYD, JPH4, KALRN, KCNG4, KCNH1, KCNH7, KCNIP1, KCNJ15, KCNJ6, KCNK9, KCNMB1, KCNN3, KCNQ3, KCNV2, KEL, KIF6, KIR2DL4, KLHL31, KLHL6, KLK10, KLK12, KLK2, KRT71, KY, L1TD1, LAMA1, LAMC3, LAMP5, LARGE1, LCE6A, LCP2, LCT, LDB3, LDLRAD1, LHX1, LIN28B, LIPK, LMOD3, LOC124906010, LOC400499, LONRF2, LOXHD1, LRFN2, LRRC15, LRRC18, LRRC4B, LRRC74B, LY9, LYZL6, LZTS1, MAB21L3, MAP3K19, MARCHF4, MASP1, MAT1A, MBL2, MC2R, MCCD1, MEI1, MGAM, MLIP, MLN, MOBP, MOG, MOS, MPPED2, MPV17L, MRC1, MRGPRX1, MROH2A, MROH2B, MROH7, MS4A10, MS4A18, MSR1, MUC12, MUC19, MUC2, MUC21, MUC22, MUC3A, MUC4, MUC5B, MUC7, MUSK, MYBPC3, MYH13, MYH2, MYH3, MYH4, MYH6, MYO16, MYO18B, MYO3A, MYOCD, MYOM2, MYT1, NAA11, NALF1, NANOGP8, NCKAP1L, NKAIN2, NKAIN3, NKG7, NLRP3, NLRP7, NOS1, NOS2, NPAP1, NPC1L1, NR1H4, NR1I2, NR4A3, NRXN1, NRXN3, NSG2, NTNG2, NTRK3, NUP210L, OLAH, OLFML1, OPN5, OPRM1, OR10K1, OR1J4, OR2B2, OR2B6, OR2M7, OR2V1, OR2W3, OR52E2, OR5BS1, OR9H1, OTOF, OTOG, OTUD7A, OVGP1, PADI4, PADI6, PAH, PAPPA2, PCARE, PCDH15, PCDH18, PCDH8, PCDHB1, PDE10A, PDE6C, PDYN, PDZD9, PEG3, PFKFB1, PGM5, PHF24, PIEZO2, PIK3R6, PIWIL3, PKD1L1, PKD1L2, PKHD1L1, PKNOX2, PLA1A, PLA2G12B, PLA2G2F, PLA2G4E, PLD5, PLPPR5, PLVAP, PLXNA4, PMFBP1, POSTN, PPP1R17, PPP1R42, PPP2R2B, PREX2, PRKCB, PRKG2, PRMT8, PRODH2, PROX2, PRPH2, PRR27, PRUNE2, PSG1, PSG4, PTCH2, PTCHD1, PTH2R, PTPN7, PTPRC, PTPRO, PTPRT, PTPRZ1, PYHIN1, RAB3C, RAG2, RASGEF1C, RASGRP4, RBM20, RBM46, RCSD1, REG1B, RELN, RERGL, RGS2, RGS22, RGS6, RGS7, RGS8, RHBG, RHO, RIPOR2, ROPN1L, RP1L1, RPE65, RPTN, RSPH4A, RSPO4, RUFY4, RUNX1T1, RXFP2, S100A7A, S100G, SAG, SALL1, SAXO1, SCGB2B2, SCML4, SCN10A, SCN11A, SCN1A, SCN4A, SDK1, SEC14L5, SEL1L2, SEMA3G, SERPINA6, SERPINA9, SFRP2, SFTPA1, SGIP1, SH2D4B, SHANK1, SHISA6, SIAH3, SIDT1, SIGLEC1, SIRPG, SLA, SLAMF7, SLC10A6, SLC13A5, SLC14A1, SLC14A2, SLC16A10, SLC17A4, SLC22A1, SLC22A10, SLC22A14, SLC22A8, SLC24A2, SLC26A7, SLC30A8, SLC35F4, SLC36A3, SLC44A4, SLC44A5, SLC46A2, SLC5A11, SLC5A12, SLC5A5, SLC6A1, SLC6A11, SLC6A13, SLC6A17, SLC7A14, SLC7A9, SLC8A3, SLC9A4, SLC9C2, SLCO1A2, SLCO1C1, SLCO2B1, SLFN14, SLIT3, SMCO1, SMCP, SMLR1, SNAP25, SNCB, SNTG1, SNTG2, SNX31, SPAG17, SPARCL1, SPATA31D1, SPATA31F1, SPATA31F3, SPDYE4, SPMIP2, SPOCD1, SPOCK1, SPP2, SPRR2D, SPTA1, ST18, ST6GALNAC3, ST8SIA2, ST8SIA5, STK31, STK32B, STMN2, STMN4, STUM, STXBP5L, STYXL2, SULT1B1, SULT2A1, SV2B, SYN3, SYT3, TAF1L, TAS2R3, TCF21, TDRD12, TDRD9, TG, TGM3, TGM6, THSD7B, TLL2, TM4SF4, TMC2, TMC3, TMEM132B, TMEM145, TMEM178B, TMEM63C, TMEM71, TMPRSS11A, TMPRSS11D, TMPRSS15, TMPRSS4, TMPRSS5, TNFRSF8, TNFSF14, TNFSF4, TNN, TNR, TOMM20L, TPRG1, TRABD2B, TRDN, TREM1, TREML2, TRIM10, TRIM50, TRIM67, TRPC7, TRPM3, TRPM8, TRPV5, TRPV6, TSBP1, TSHR, TSHZ2, TTC23L, TTLL8, TUNAR, TXLNB, TXNDC2, TYROBP, UGT2B4, UGT3A1, UMOD, UNC5CL, USH2A, VHLL, VIL1, VIT, VSTM1, VSX2, VWA3A, VWA3B, VWC2, WDFY4, WDR72, WDR87, WDR93, WSCD1, XIRP1, XKR4, XKR7, ZAP70, ZDHHC22, ZMAT4, ZNF366, ZNF423, ZNF534, ZNF564, ZNF804B, ZP4
Column: 42003_2021_2596_MOESM7_ESM.xlsx-Cultured_downregulated_genes-genes
Caption: set to compare transcriptome signatures in paired cultured and uncultured cells from HCI002 and HCI0**1**  Supplementary Data 1

Paper: PMC8571269 (part 1 of 2)
